Paper: PMC11187094 (part 6 of 8)
Gene lists read by software from the paper's tables and supplementary files (Rummagene). Names were converted to human gene symbols, whatever the organism studied; row order is not kept.

Column: Table_3.xlsx-CRC_CAFs-gene
Genes (1366): A2M, ABCA1, ABCA10, ABCA6, ABCA8, ABCC4, ABCC9, ABCD3, ABHD2, ABHD3, ABHD5, ABI3BP, ABL2, ABLIM1, ABTB2, ACKR3, ACSL3, ACTA2, ACTB, ACTG1, ACTG2, ACTN1, ADAM10, ADAM19, ADAM28, ADAMDEC1, ADAMTS6, ADAMTSL1, ADAMTSL3, ADARB1, ADD3, ADGRB3, ADGRG6, ADGRL2, ADGRL3, ADH1B, ADIRF, ADK, ADM, ADNP, AFDN, AFF3, AFF4, AGTRAP, AHCTF1, AHI1, AHNAK, AHR, AK5, AKAP12, AKAP13, AKAP19, AKAP6, AKAP9, AKR1B1, AKT3, ALCAM, ALDH1A1, ALDH1A3, ALDH1B1, ALDH2, ALK, ALKAL2, AMD1, AMIGO2, ANGPTL1, ANK2, ANK3, ANKLE2, ANKRD11, ANKRD12, ANKRD33B, ANKS1A, ANKS1B, ANO10, ANO6, ANTXR1, ANTXR2, ANXA2, ANXA5, AP1S2, APLP2, APOD, APOE, APOL1, APP, ARAP2, ARB2A, ARGLU1, ARHGAP15, ARHGAP18, ARHGAP24, ARHGAP31, ARHGAP5, ARHGAP6, ARHGEF26, ARHGEF3, ARID1B, ARID2, ARID4B, ARID5A, ARIH1, ARL13B, ARL15, ARL6IP5, ASAP2, ASH1L, ASPA, ASXL1, ATF3, ATF6, ATF7IP2, ATG7, ATN1, ATP10D, ATP13A3, ATP1B1, ATP2A2, ATP2B4, ATP5F1E, ATP9A, ATP9B, ATXN10, AUH, AUTS2, B4GALT1, BABAM2, BACH1, BACH2, BAG3, BAIAP2, BAZ2B, BCAS3, BCL2, BCL6, BCLAF1, BDKRB2, BICC1, BIRC3, BIRC6, BMP2, BMP4, BMP5, BMPER, BMPR1A, BMPR2, BNC2, BRAF, BRD2, BTBD9, BTG2, C1QTNF1, C1R, C1RL, C1S, C1orf21, C2, C3, C5orf46, CAB39L, CACHD1, CACNA1C, CACNA2D1, CACNB2, CADM1, CADM2, CALD1, CAMK1D, CASK, CASP4, CAV1, CBFB, CCBE1, CCDC102B, CCDC6, CCDC69, CCDC91, CCL11, CCL2, CCN1, CCN2, CCNG1, CCNL1, CCNY, CD109, CD151, CD302, CD47, CD59, CD74, CD82, CD9, CDC14B, CDC42EP3, CDH19, CDH2, CDK17, CDK8, CDKAL1, CDYL, CEBPB, CEBPD, CELF2, CENPW, CFD, CFH, CH25H, CHD2, CHD7, CHD9, CHI3L2, CHIC2, CHL1, CHORDC1, CHPT1, CHRDL2, CHRM2, CHRM3, CISD1, CITED2, CLASP2, CLIC2, CLIC4, CLIP1, CLMP, CLU, CMIP, CMSS1, CNN1, CNN3, CNOT4, CNTN4, COBL, COL12A1, COL14A1, COL18A1, COL1A2, COL21A1, COL28A1, COL4A5, COL5A1, COL6A3, COL8A1, COL9A3, COLEC12, COMT, COP1, COX6C, COXFA4L2, CP, CPEB3, CPED1, CPNE8, CPPED1, CPXM2, CRADD, CREB5, CREBRF, CRIP1, CRISPLD2, CRTC3, CRY1, CRYAB, CRYBG3, CSF1, CSGALNACT2, CSMD2, CSRP1, CTDSPL, CTNNA1, CTNNAL1, CTNNB1, CTSB, CTSC, CTSD, CTSK, CTTNBP2NL, CUL1, CUL3, CUX1, CXCL1, CXCL12, CXCL14, CXXC5, CYBRD1, CYGB, CYP27A1, CYRIA, DAAM1, DACH1, DAG1, DAPK1, DCAF6, DCBLD2, DCN, DDHD1, DDR2, DDX17, DDX3X, DENND2B, DENND4A, DES, DHRS3, DHX36, DIAPH2, DIP2B, DIP2C, DIXDC1, DLC1, DLG1, DLG2, DLG5, DLL1, DMD, DMKN, DNAJA1, DNAJB1, DNAJB4, DNAJB6, DNAJC3, DNM3, DOCK11, DOCK4, DOCK5, DOCK7, DPP6, DPYD, DPYSL3, DST, DSTN, DTNA, DTNBP1, DUSP1, DYM, DYNC2H1, EBF1, ECHDC2, EDIL3, EDNRB, EEA1, EEF1A1, EFEMP1, EFNA5, EGFR, EGR1, EHBP1, EIF4A3, EIF4G3, ELF1, ELF2, ELK3, ELMO1, EMID1, EMILIN1, EMP1, EMP2, ENAH, ENDOD1, EPB41L2, EPB41L3, EPC1, EPHA3, EPHA6, EPHA7, ERBB3, ERBIN, ERN1, ERRFI1, ETS2, ETV6, EVI5, EXOC4, EXOC6B, F3, FABP4, FABP5, FAM107B, FAM110B, FAM133B, FAM20C, FANCC, FARP1, FAT4, FBLN1, FBLN5, FBN1, FBN2, FBXL17, FBXL7, FBXO11, FBXO32, FER, FERMT2, FEZ1, FGD6, FGF13, FGF2, FGF7, FGFR1, FGFR2, FHIT, FHL1, FHL2, FHOD3, FIGN, FILIP1, FLNB, FLNC, FMN2, FMNL2, FMNL3, FNBP1, FNDC3A, FNDC3B, FNIP1, FNIP2, FOCAD, FOS, FOSB, FOXD3, FOXF1, FOXN3, FOXO1, FOXO3, FOXP1, FOXP2, FRMD4A, FRMD5, FRMD6, FRMPD4, FRS2, FSTL3, FUS, FUT8, FXYD1, FXYD6, FYN, GAB1, GAB2, GADD45B, GADD45G, GALNT10, GALNT17, GALNT2, GAP43, GAREM1, GAS1, GAS7, GBP2, GDF15, GEM, GFOD1, GFPT2, GFRA3, GHR, GINS3, GJA1, GLA, GLG1, GLI3, GLIS3, GLT8D2, GLUL, GMDS, GNAQ, GNPTAB, GPATCH8, GPBP1, GPC6, GPHN, GPM6A, GPM6B, GPNMB, GPR155, GPX3, GRAMD2B, GRB10, GREM1, GRIK2, GRIP1, GRK5, GSE1, GTF2I, GTF2IRD1, GULP1, HACD1, HAND2, HAPLN1, HAS2, HDAC4, HDAC7, HDAC8, HELB, HERC4, HEYL, HGF, HIF1A, HIPK3, HIVEP2, HIVEP3, HLA-DMA, HLA-DPA1, HLA-DPB1, HLA-DRA, HLA-DRB1, HMCN1, HNRNPC, HNRNPU, HOPX, HOXD10, HPSE2, HRH1, HS2ST1, HS3ST3A1, HSD17B2, HSD17B6, HSD17B7, HSP90AA1, HSP90AB1, HSPA12A, HSPA1A, HSPA1B, HSPB1, HSPB7, HSPB8, HSPD1, HSPE1, HSPG2, HSPH1, HUWE1, HYCC1, ICAM1, ID1, ID2, IER2, IER3, IFIT3, IFITM1, IFNGR2, IFRD1, IGF1R, IGFBP3, IGFBP5, IGFBP7, IGSF11, IL1R1, IL1RAP, IL1RAPL1, IL4R, IL6ST, IL7, IMMP2L, INO80, INO80D, INPP5F, INSIG1, INSR, INTS6, IQGAP2, IRAG1, IRAK3, IRF1, IRF2BPL, IRF8, IRS2, ITGA5, ITGA6, ITGB1BP1, ITGB4, ITGB8, ITIH5, ITPK1, ITPR2, JAZF1, JMJD1C, JPH2, JUN, JUNB, JUND, KANK2, KAZN, KCND2, KCND3, KCNH1, KCNMA1, KCNMB1, KCNMB4, KCNS3, KCTD1, KDM6B, KDSR, KHDRBS1, KHDRBS3, KIAA0232, KIAA0586, KIAA1217, KIF13A, KIF13B, KIF1B, KIF5B, KIRREL3, KLF4, KLF6, KLHL29, KMT2A, KMT2C, KMT2E, KMT5B, L1CAM, LAMA2, LAMA4, LAMB1, LAMC1, LAMP2, LARGE1, LBR, LDB2, LDLR, LDLRAD4, LGALS1, LGALS3, LGI4, LGR4, LIFR, LIMCH1, LINGO2, LITAF, LMO3, LMOD1, LONRF3, LPAR1, LPP, LRAT, LRBA, LRCH1, LRCH3, LRIG1, LRMDA, LRP1, LRP10, LRRC1, LRRC23, LRRC4C, LRRC7, LRRFIP1, LRRTM4, LSAMP, LSP1, LTBP1, LTBP4, LUC7L3, LUM, LUZP1, LYST, MAB21L2, MACF1, MAFB, MAFF, MAGI1, MAGI2, MAL, MAMDC2, MAML2, MAML3, MAN1A1, MAN1C1, MAN2A1, MAP3K20, MAP4, MAP4K3, MAP4K5, MAPK10, MAPK8, MARCKS, MAST4, MAT2A, MATN2, MBD5, MBNL1, MBNL2, MBOAT1, MBOAT2, MCAM, MCC, MCL1, MCTP1, MCTP2, MDK, MED13L, MEF2A, MEF2C, MEGF9, MEIS1, MEIS2, METRN, MFAP4, MGAT5, MGP, MGST1, MIA, MICAL2, MICAL3, MICALL2, MID1, MIMS2, MINDY2, MITF, MKLN1, MLF1, MLLT10, MLLT3, MLXIP, MME, MMP14, MMP19, MMP2, MON2, MORF4L2, MOSMO, MPZ, MRC2, MSC, MSRA, MSRB3, MT1E, MTCL1, MTUS1, MYADM, MYH11, MYL6, MYL9, MYLK, MYO1E, MYO5A, MYOCD, MYOF, MYOT, N4BP2L2, NAALADL2, NACA, NACC2, NAMPT, NAV2, NAV3, NBEA, NBL1, NCALD, NCAM1, NCAM2, NCKAP1, NCOA1, NCOA2, NDRG2, NDUFV2, NEDD4L, NEGR1, NEK6, NEXN, NFAT5, NFATC1, NFATC2, NFE2L3, NFIA, NFIC, NFKB1, NFKBIA, NFKBIZ, NGFR, NIBAN1, NID1, NIPBL, NKAIN3, NLGN1, NLGN4X, NNMT, NOD1, NOS1AP, NOTCH3, NOVA1, NPAS3, NPTX2, NRDC, NRG1, NRIP1, NRN1, NRP2, NRXN1, NRXN3, NSG1, NT5DC3, NTM, NUDT4, NUFIP2, NUP153, NUPR1, OGA, OGFRL1, OLFML3, OPHN1, OSBPL10, OTULINL, OXCT1, P3H2, P4HA1, PACS1, PAFAH1B1, PAK2, PALLD, PAM, PAN3, PAPPA, PAPSS2, PARVA, PAWR, PBX1, PBX3, PCBP3, PCCA, PCDH18, PCDH7, PCDH9, PCM1, PCNX1, PCOLCE, PCP4, PCSK5, PCSK6, PDE3A, PDE3B, PDE4D, PDE7B, PDE8A, PDGFA, PDGFB, PDGFC, PDGFD, PDGFRA, PDK4, PDLIM1, PDLIM3, PDLIM4, PDLIM5, PDLIM7, PDPN, PDZRN3, PDZRN4, PELI2, PER1, PER3, PERP, PGM2L1, PGM5, PHACTR2, PHACTR4, PHF14, PHF21A, PHLDA1, PHLDA3, PHLDB1, PHLDB2, PIBF1, PID1, PIK3R1, PITX1, PKD2, PKIG, PKN2, PLA2G2A, PLAAT3, PLAC9, PLAGL1, PLAT, PLCB1, PLEKHA5, PLEKHB1, PLEKHG1, PLEKHH2, PLEKHO1, PLN, PLP1, PLPP3, PLSCR4, PLTP, PLXDC2, PLXNA4, PM20D2, PMAIP1, PMEPA1, PMP22, PNISR, POGZ, POLG2, POSTN, POU2F1, PPFIBP1, PPP1CC, PPP1R12A, PPP1R12B, PPP1R14A, PPP1R15A, PPP1R9A, PPP2R2A, PPP2R2B, PPP2R3A, PPP2R5E, PPP3CA, PRDM2, PRDM6, PREX2, PRICKLE1, PRICKLE2, PRIMA1, PRKAR2B, PRKCA, PRKD1, PRKG1, PRKN, PRNP, PROCR, PROS1, PRR16, PRUNE2, PSAP, PSD, PSD3, PSME4, PTBP2, PTCH1, PTGDS, PTGER2, PTGS2, PTK2, PTMA, PTN, PTPN12, PTPN13, PTPN4, PTPRD, PTPRE, PTPRG, PTPRJ, PTPRK, PTPRM, PTPRS, PTPRZ1, PTTG1IP, PXDN, PXK, QKI, QSOX1, RAB1A, RAB23, RAB31, RAB7A, RAB8B, RALGPS2, RAMP1, RARB, RARRES1, RARRES2, RASGEF1B, RASGEF1C, RASSF3, RASSF4, RASSF8, RB1CC1, RBBP6, RBM39, RBMS1, RBMS3, RBP1, RBPJ, RBPMS, RBPMS2, RCAN1, RCAN2, RCSD1, RDH10, RDX, RERE, RERG, RETREG1, REV3L, RFX3, RGS1, RGS10, RGS17, RGS2, RGS3, RGS5, RHOB, RHOBTB3, RIC3, RICTOR, RIN2, RLF, RND3, RNF145, RNF169, RNF216, ROBO1, ROBO2, ROR1, ROR2, RORA, RPGR, RPL10, RPL10A, RPL11, RPL12, RPL13, RPL13A, RPL14, RPL15, RPL17, RPL18, RPL18A, RPL19, RPL21, RPL22, RPL23, RPL23A, RPL24, RPL26, RPL27A, RPL28, RPL29, RPL3, RPL30, RPL32, RPL34, RPL35, RPL35A, RPL37, RPL37A, RPL39, RPL41, RPL5, RPL6, RPL7A, RPL8, RPL9, RPLP1, RPLP2, RPS12, RPS13, RPS14, RPS15, RPS16, RPS18, RPS19, RPS2, RPS23, RPS24, RPS27, RPS27A, RPS28, RPS29, RPS3, RPS3A, RPS4X, RPS5, RPS6, RPS6KA2, RPS7, RPS8, RPS9, RRBP1, RSPO2, RSPO3, RSRP1, RTN4, RUFY3, RUNX1, RUNX2, RYBP, S100A10, S100A13, S100A16, S100A4, S100B, SACK1D, SAMD11, SAMD4A, SAMD5, SAMHD1, SAT1, SBF2, SCAPER, SCARA5, SCCPDH, SCMH1, SCN7A, SCN9A, SDC4, SDK1, SEC11C, SECISBP2L, SECTM1, SELENOM, SELENOP, SEMA3A, SEMA3B, SEMA3C, SEMA4A, SEMA4B, SEMA6D, SEPTIN10, SERF2, SERINC5, SERPINA3, SERPINE2, SERPINF1, SESN1, SESTD1, SETBP1, SFPQ, SFRP1, SGCD, SGMS2, SH3D19, SH3PXD2A, SH3PXD2B, SHANK2, SHISA9, SIK3, SIPA1L1, SIPA1L2, SLC16A1, SLC22A17, SLC24A3, SLC25A37, SLC25A4, SLC2A13, SLC2A3, SLC35F1, SLC38A1, SLC38A2, SLC44A1, SLC4A7, SLC8A1, SLC9A9, SLIT2, SLMAP, SMARCA1, SMIM14, SMPDL3A, SMTN, SMYD3, SNCA, SNCAIP, SNED1, SNTB1, SOCS3, SOD2, SOD3, SON, SORBS1, SORBS2, SORCS1, SORT1, SOX10, SOX2, SOX6, SPAG9, SPARC, SPATA13, SPIDR, SPINK13, SPINK6, SPOCK1, SPON1, SPP1, SPPL2A, SPRED2, SPRY1, SPSB1, SPTBN1, SQSTM1, SREBF1, SRGAP1, SRPX2, SRSF6, SRSF7, SSBP2, ST3GAL4, ST3GAL6, ST6GALNAC5, STAG1, STARD13, STAT3, STAT5B, STK3, STK33, STK38L, STON1-GTF2A1L, STOX2, STX17, STX8, STXBP5, SULF1, SUPT3H, SVEP1, SVIL, SYNE2, SYNGR1, SYNM, SYNPO2, SYT11, TACC2, TAFA1, TAFA2, TAGLN, TANC1, TANC2, TASOR2, TBC1D1, TBC1D5, TBL1XR1, TBX3, TCEAL2, TCF12, TCF21, TCF4, TCF7L2, TCIM, TEAD1, TENM3, TENT2, TES, TEX14, TFDP2, TFPI, TFPI2, TGFBR2, TGFBR3, TGM2, THBS1, THBS2, THRB, THSD4, TIMP3, TINAGL1, TLE4, TLN2, TMBIM1, TMBIM4, TMEM132B, TMEM176A, TMEM176B, TMEM178B, TMEM87A, TMOD1, TMOD2, TMSB4X, TMTC2, TMX4, TNC, TNFAIP2, TNFAIP3, TNFRSF10B, TNFRSF10D, TNFRSF1A, TNFSF10, TNKS, TNPO1, TNRC6A, TNRC6B, TNRC6C, TNS1, TOP1, TOX, TPM1, TPM2, TPT1, TRA2A, TRA2B, TRABD2B, TRAF3, TRAP1, TRERF1, TRIB1, TRIM44, TRIO, TRPA1, TRPC4, TRPS1, TSC22D1, TSC22D2, TSC22D3, TSHZ2, TSLP, TSPAN11, TSPAN2, TSPAN33, TSPAN5, TTC28, TUBB2B, TUBB6, TXNIP, TYW1, UAP1, UBB, UBE2D3, UBE2E2, UBE4B, UBL3, UBR1, UBR2, UBR3, UBR5, UNC5C, USP15, USP31, USP53, USP54, USP6NL, UST, VAPA, VAV3, VCAN, VIM, VMP1, VPS13B, VPS13C, VTI1A, VWA1, WARS1, WBP1L, WIPF1, WLS, WNT2B, WNT4, WNT5A, WNT5B, WSB1, WTAP, WWC2, WWOX, WWTR1, XKR4, XYLT1, YAP1, YBX3, ZBTB16, ZBTB20, ZBTB38, ZC3H12C, ZC3HAV1, ZDHHC2, ZEB1, ZFAND2A, ZFAND3, ZFHX4, ZFP36, ZFP36L1, ZFP36L2, ZFPM2, ZNF106, ZNF292, ZNF385B, ZNF407, ZNF536, ZNF609, ZNF638, ZSWIM6

Column: Table_3.xlsx-BRCA_CAFs-gene
Genes (769): A2M, ABCA6, ABCA8, ABCC9, ABI3BP, ABTB1, ACP5, ACTA2, ACTB, ACTG1, ACTN1, ACTN4, ACTR3, ADAM12, ADAMTS1, ADAMTS12, ADAMTS2, ADAMTS4, ADD3, ADIRF, ADISSP, AEBP1, ALDH1A1, ALDOA, ANGPT2, ANGPTL2, ANGPTL4, ANKH, ANTXR1, ANXA2, ANXA6, AOC3, AOPEP, AP2S1, APOD, APOE, APOLD1, ARF4, ARHGAP29, ARHGDIB, ARID5A, ARID5B, ARL6IP5, ARPC1A, ARPC2, ARPC5, ARRDC3, ASAH1, ASPH, ASPN, ATF3, ATP5F1B, ATP5MC2, ATP6V0E1, B3GNT2, BCAM, BEX3, BGN, BICC1, BNC2, BNIP3, BOC, BST2, BTG1, BTG2, C11orf96, C12orf75, C1QTNF1, C1QTNF6, C1R, C1S, C3, CALD1, CALM2, CALU, CAMTA1, CAP1, CASQ2, CAV1, CAV2, CAVIN1, CAVIN3, CCDC102B, CCDC107, CCDC80, CCDC85B, CCL2, CCL5, CCN1, CCN2, CCNL1, CD151, CD24, CD44, CD55, CD59, CD68, CD74, CD81, CD82, CD9, CD99, CDH11, CDH6, CDKN1A, CDKN2A, CDKN2B, CEBPD, CELF2, CERCAM, CFD, CFH, CFL1, CHCHD10, CHIC2, CHN1, CHPF, CILP, CITED2, CKAP4, CLEC11A, CLEC2B, CLIC1, CLMN, CLMP, CLU, CMTM3, CNN1, CNN2, COL10A1, COL11A1, COL12A1, COL14A1, COL15A1, COL16A1, COL18A1, COL1A1, COL1A2, COL3A1, COL4A1, COL4A2, COL5A1, COL5A2, COL6A1, COL6A2, COL6A3, COL8A1, COL8A2, COLEC12, COMP, COTL1, COX4I2, COX5A, COX6A1, COX6C, COX7A2, COXFA4L2, CPE, CPXM1, CRABP2, CREB3L1, CRIP1, CRIP2, CRISPLD2, CRYAB, CSRP1, CSRP2, CST3, CTHRC1, CTSB, CTSC, CTSF, CTSH, CTSK, CXCL12, CXCL14, CYB5A, CYBA, CYBRD1, CYCS, CYP1B1, DAB2, DAP, DCLK1, DCN, DDAH2, DDIT4, DDX5, DEPP1, DIO2, DKK3, DLC1, DNAJA1, DNAJB1, DPT, DPYSL3, DRAP1, DSTN, DUSP1, EBF1, ECM1, ECRG4, EDNRA, EFEMP1, EFEMP2, EFHD1, EGFLAM, EGR1, EGR2, EHD2, EIF4EBP1, ELN, EMILIN1, EMP1, EMP3, ENAH, ENC1, ENO1, ENPEP, EPAS1, EPHX1, EPS8, EPSTI1, ESAM, F2R, F2RL2, FABP4, FABP5, FADS3, FAM114A1, FAM162B, FAM20A, FAP, FBLIM1, FBLN1, FBLN2, FBLN5, FBN1, FBXO32, FCGRT, FGF7, FGFR1, FHL1, FIBIN, FILIP1, FILIP1L, FKBP10, FKBP4, FLNA, FMO1, FMOD, FN1, FNDC1, FOS, FOSB, FOXS1, FRMD6, FRZB, FSCN1, FSTL1, FTH1, FTL, FXYD1, FXYD5, GADD45B, GALNT1, GAPDH, GAS1, GAS7, GASK1B, GBP1, GBP2, GJA1, GJA4, GJB2, GJC1, GLT8D1, GLT8D2, GPC3, GPNMB, GPRC5C, GPX1, GPX3, GPX4, GPX8, GSN, GUCY1A1, GUCY1B1, GXYLT2, H2AJ, H2AZ1, H3-3B, HCFC1R1, HDLBP, HES1, HES4, HEXIM1, HEYL, HIGD1B, HLA-A, HLA-B, HLA-C, HLA-DPA1, HLA-DPB1, HLA-DRA, HLA-DRB1, HLA-E, HLA-F, HMCN1, HOPX, HSP90AB1, HSPA1A, HSPA1B, HSPB1, HSPB6, HSPG2, HTRA1, HTRA3, ICAM1, ID1, ID3, ID4, IFI27, IFI35, IFI6, IFITM2, IFNGR2, IGF1, IGF2, IGFBP3, IGFBP4, IGFBP5, IGFBP6, IGFBP7, IL32, INHBA, INPP4B, INTS6, IRAG1, IRF1, ISLR, ISYNA1, ITGA1, ITGA11, ITGB1, ITGB5, ITGBL1, ITM2A, JAG1, JPT1, JTB, JUN, JUNB, KCNE4, KCNJ8, KDELR2, KDELR3, KIAA0040, KIAA1217, KLF4, KLF6, KLF9, LAMA2, LAMB1, LAMB2, LAMP5, LAP3, LAPTM4A, LBH, LDB2, LDHA, LGALS1, LGALS3, LGI4, LHFPL6, LIMD2, LMAN1, LMO7, LMOD1, LOX, LOXL1, LPP, LRP1, LRRC15, LRRC17, LSP1, LTBP2, LTBP3, LTBP4, LUM, LXN, LY6E, MAFB, MAFF, MAGED1, MAP1B, MAP3K7CL, MAPRE2, MARCKS, MARCKSL1, MAT2A, MATN3, MCAM, MDK, MEF2C, MFAP2, MFAP4, MFAP5, MFGE8, MGLL, MGP, MGST3, MIF, MITF, MMP11, MMP14, MMP19, MMP2, MMP23B, MOB2, MPRIP, MRC2, MRGPRF, MRPS6, MSRB3, MT-ND3, MT-ND4, MT-ND6, MT1A, MT1E, MT1M, MT1X, MT2A, MTHFD2, MX1, MXRA5, MXRA8, MYC, MYDGF, MYH11, MYH9, MYL12A, MYL6, MYL9, MYLIP, MYLK, MYO1B, NAMPT, NBL1, NDRG2, NDUFB2, NET1, NEURL1B, NFIA, NFIB, NFIC, NFIX, NFKBIA, NICOL1, NID1, NINJ2, NNMT, NOP53, NOTCH2, NOTCH3, NOX4, NPC2, NR2F1, NR2F2, NR4A1, NREP, NRP2, NTM, NTRK2, NUCB2, NUDT4, OAZ2, OGN, OLFM2, OLFML2B, OLFML3, OST4, OSTC, P3H1, P3H3, P3H4, P4HA3, P4HB, PABPC1, PALLD, PAM, PARM1, PCDH18, PCDH7, PCOLCE, PDGFA, PDGFRA, PDGFRB, PDGFRL, PDK4, PDLIM1, PDLIM3, PDLIM4, PDLIM5, PDLIM7, PDPN, PERP, PFN1, PGAM1, PGD, PGF, PGK1, PHLDA1, PHLDA2, PHLDB2, PKIG, PKM, PLAC9, PLAGL1, PLAT, PLAU, PLAUR, PLBD1, PLD3, PLEKHH2, PLIN2, PLN, PLOD2, PLP2, PLPP3, PLPP4, PLS3, PLTP, PLXDC2, PMEPA1, PMP22, PNRC1, PODN, PODNL1, POSTN, PPFIBP1, PPIA, PPIB, PPIC, PPP1R10, PPP1R12A, PPP1R12B, PPP1R14A, PPP1R15A, PRDX4, PRELID1, PRELP, PRICKLE1, PRNP, PRSS23, PSAP, PSMB10, PSMB9, PSME1, PSME2, PTGDS, PTGES, PTGFRN, PTK2, PTK7, PTMA, PTMS, PTP4A3, PTTG1IP, PXDN, PYCR1, RAB31, RAC2, RAI14, RALA, RAMP1, RARRES1, RARRES2, RASD1, RASL11A, RASL12, RBMS3, RBPMS, RCAN2, RCN1, RCN3, RERG, RERGL, RGCC, RGMA, RGS10, RGS16, RGS5, RHOB, RNASE4, RND3, ROCK1, RPL13A, RPL21, RPL22L1, RPL23A, RPL28, RPL37A, RPLP0, RPS10, RPS20, RPS7, RRBP1, RSU1, RUNX1, RUNX1T1, RUNX2, S100A10, S100A11, S100A13, S100A16, S100A4, S100A6, SAT1, SCPEP1, SDC1, SDC2, SEC31A, SELENBP1, SELENOP, SELENOW, SERF2, SERPINE1, SERPINE2, SERPINF1, SERPING1, SERPINH1, SERPINI1, SERTAD1, SFRP1, SFRP2, SFRP4, SH3BGRL, SH3BGRL3, SH3BP5, SH3PXD2A, SH3PXD2B, SLC16A3, SLC25A3, SLC25A5, SLC2A3, SLC38A2, SLC40A1, SLC44A1, SLIT3, SMCO4, SMOC2, SNCG, SNX9, SOCS3, SOD2, SOD3, SORBS2, SOX4, SPARC, SPARCL1, SPHK1, SPOCK1, SPON1, SPON2, SPRY1, SRGN, SRPX, SRPX2, SRSF3, SRSF7, SSPN, SSR2, SSR3, SSTR2, STAT1, STEAP4, STK17A, STMN1, STOM, SULF1, SULF2, SVEP1, SVIL, SYNE2, SYNGR2, SYNPO2, SYPL1, SYTL2, TAGLN, TAP1, TBX2, TCF4, TCF7L2, TFPI, TGFB1I1, TGFBI, TGFBR3, THBS1, THBS2, THY1, TIMP1, TIMP2, TIMP3, TINAGL1, TLN1, TMED3, TMED9, TMEM119, TMEM167A, TMEM176A, TMEM176B, TMEM45A, TMEM98, TMEM9B, TMSB10, TNFAIP3, TNFAIP6, TNFRSF12A, TNFSF10, TNS1, TNXB, TOB1, TPBG, TPI1, TPM1, TPM2, TPM3, TPM4, TPPP3, TPST1, TSC22D1, TSHZ2, TSKU, TSPAN4, TSPO, TTC3, TUBA1C, TUBB, TUBB4B, TWIST2, TXNIP, TYMP, UBA2, UBB, UNC5B, UTRN, VAMP2, VASP, VAT1, VCAN, VEGFD, VGLL4, WARS1, WDR1, WFDC1, WNT2, WSB1, WWTR1, YBX1, YBX3, YIF1A, ZBTB20, ZFAND5, ZFHX3, ZFHX4, ZFP36, ZFP36L2, ZYX

Column: Table_3.xlsx-AM_CAFs-gene
Genes (1025): A2M, ABCG2, ACTA2, ACTG1, ACTN1, ADAM15, ADAMTS1, ADAMTS4, ADCY4, ADIRF, ADISSP, ADRM1, AGMO, AHNAK, AHR, AIF1, AIF1L, AK2, ALDOA, ALKBH7, AMIGO2, ANAPC11, ANAPC16, ANGPT2, ANKRD12, ANP32B, ANXA1, ANXA2, ANXA5, AOC3, AP1S2, AP2M1, AP2S1, APH1A, APOE, APOLD1, AREG, ARF1, ARF5, ARHGAP29, ARHGDIB, ARHGEF25, ARHGEF7, ARID5A, ARID5B, ARL2, ARL4C, ARL6IP4, ARLN, ARPC1A, ARPC1B, ARPC2, ARPC3, ARPC5, ARPIN, ASAP1, ASB6, ASRGL1, ATF3, ATOX1, ATP1A1, ATP1B3, ATP5F1A, ATP5F1C, ATP5F1D, ATP5F1E, ATP5IF1, ATP5MC1, ATP5MC2, ATP5MC3, ATP5MF, ATP5MG, ATP5MJ, ATP5MK, ATP5PB, ATP5PD, ATP5PF, ATP5PO, ATP6V0B, ATP6V0C, ATP6V0E1, ATP6V1F, ATP6V1G1, ATRAID, ATXN3, AURKAIP1, B2M, BACE2, BANF1, BBLN, BCAM, BCL3, BEX3, BID, BLOC1S1, BLOC1S2, BNIP3L, BRD2, BRK1, BSG, BST2, BTBD3, BTF3, BTG1, BTG2, C11orf96, C12orf57, C19orf53, C1QBP, C1QTNF1, C2CD2, CACNA1C, CACYBP, CALHM6, CALM1, CALM2, CALR, CALU, CAPZB, CARS2, CAV1, CBL, CBR1, CBX3, CBX5, CCDC43, CCDC85B, CCDC92, CCL2, CCL8, CCND1, CCNL1, CD14, CD151, CD44, CD59, CD63, CD74, CD9, CD99, CDK4, CDKN1A, CEBPB, CEBPD, CENPB, CEP192, CFL1, CHCHD10, CHCHD2, CINP, CIRBP, CITED2, CKS1B, CLEC10A, CLEC4E, CLIC1, CLIC4, CLMN, CLTA, COL1A1, COL1A2, COL3A1, COL4A1, COL4A2, COL5A3, COL6A1, COL6A2, COL6A3, COMMD6, COMT, COPE, COTL1, COX4I1, COX4I2, COX5A, COX5B, COX6A1, COX6B1, COX6C, COX7A2, COX7A2L, COX7B, COX7C, COX8A, COXFA4, COXFA4L2, CPE, CPM, CREM, CRIP1, CRIP2, CRISPLD2, CRYAB, CSF1R, CSNK2B, CSRNP1, CSRP1, CSRP2, CST3, CSTB, CTHRC1, CTSB, CTSD, CTSL, CTSS, CUTA, CXCL12, CXCL2, CXCL9, CYB5R3, CYBA, CYBB, CYC1, CYCS, CYSTM1, CYTH4, DAD1, DBI, DBNDD2, DCN, DCTN3, DDIT4, DDOST, DDX3X, DDX5, DEPP1, DHRS1, DKK3, DNAJA1, DNAJB1, DNAJC15, DNAJC5, DNAJC8, DNPH1, DRAP1, DRG1, DST, DSTN, DTL, DUSP1, DYNLL1, ECHDC1, ECM1, EDF1, EDNRA, EDNRB, EEF1A1, EEF1AKMT4, EEF1B2, EEF1D, EEF1G, EEF2, EFHD1, EGFL6, EGR1, EID1, EIF1, EIF1B, EIF3F, EIF3G, EIF3H, EIF3I, EIF3K, EIF3L, EIF4A1, EIF4A3, EIF4EBP1, EIF5A, EIF6, ELOA, ELOB, ELOC, ELOVL1, EMC4, EMD, EMP1, EMP2, EMP3, ENO1, ENY2, EPAS1, EPB41L3, EPHX1, EPS8, ERGIC3, ERH, ERP29, EXOC6, EXOSC7, F13A1, F2R, FAAP20, FAM162B, FAU, FCER1G, FCN1, FGL2, FHL2, FIBP, FILIP1L, FIS1, FKBP1A, FLOT1, FN1, FNIP1, FOS, FOSB, FRMD4A, FRMD4B, FRY, FRZB, FSTL1, FTH1, FTL, FUCA2, FXYD1, FXYD5, FZD6, G6PC3, GABARAP, GADD45A, GADD45B, GADD45GIP1, GAPDH, GEM, GJA4, GNB2, GNG11, GNG5, GNPAT, GPM6B, GPNMB, GPR137, GPR183, GPSM3, GPX3, GPX4, GRK2, GRN, GSTK1, GSTO1, GSTP1, GTF2B, GUK1, H2AJ, H2AZ1, H3-3A, H3-3B, HADH, HCFC1R1, HCLS1, HCST, HDIP1, HERPUD1, HES4, HIF1A, HIGD1B, HIGD2A, HINT1, HIPK3, HLA-A, HLA-B, HLA-C, HLA-DMA, HLA-DMB, HLA-DPA1, HLA-DPB1, HLA-DQA1, HLA-DQA2, HLA-DQB1, HLA-DRA, HLA-DRB1, HLA-DRB5, HM13, HMG20B, HMGA1, HMGB1, HMGN2, HMGN3, HNRNPH3, HOPX, HPCAL1, HSBP1, HSP90AA1, HSP90AB1, HSPA1A, HSPA1B, HSPA5, HSPA8, HSPB1, HSPB2, HSPB6, HSPE1, ICAM1, ID1, ID2, ID3, ID4, IER2, IER3, IFI27, IFI30, IFI6, IFITM1, IFITM2, IFITM3, IFT122, IGFBP5, IGFBP7, IGSF6, IL10, IL11RA, IL1B, IL6, ILF2, IMPDH2, IRF1, IRF2BP2, ISCU, ISG15, ISYNA1, ITGA4, ITGB2, ITM2B, ITPRID2, IVNS1ABP, JAG1, JTB, JUN, JUNB, JUND, KANSL2, KCTD10, KDELR1, KDM1B, KIAA0586, KIDINS220, KLF2, KLF3, KLF4, KLF6, KLF9, KRTCAP2, LAMB1, LAMTOR4, LAMTOR5, LAPTM4A, LAPTM5, LBH, LCP1, LDHA, LDHB, LGALS1, LGALS2, LGALS3, LGALS3BP, LGI4, LHFPL6, LMNA, LMOD1, LONP1, LPP, LRRFIP1, LSM2, LSM7, LSP1, LSR, LST1, LTAP1, LY6E, LYST, LYZ, MACF1, MAP2K3, MAP3K20, MAP3K8, MAP4, MAPK14, MAPRE2, MARCKS, MARCKSL1, MAT2A, MBD4, MBNL1, MBP, MCAM, MCL1, MCTP1, MCUR1, MDH2, MECOM, MEF2C, MFGE8, MGLL, MGP, MGST2, MGST3, MIA, MICOS10, MICOS13, MIDN, MIF, MIIP, MIMS2, MIX23, MKNK1, MLANA, MMP14, MNMIP1, MORF4L1, MPG, MRFAP1, MRPL14, MRPL20, MRPL28, MRPL41, MRPL43, MRPL51, MRPS15, MRPS18B, MRPS21, MRPS24, MS4A4A, MS4A6A, MT-CO2, MT-ND5, MT-ND6, MT1A, MT1E, MT1M, MT1X, MT2A, MTCH1, MTHFD2, MUSTN1, MXD1, MYC, MYDGF, MYH11, MYH9, MYL12A, MYL12B, MYL6, MYL9, NACA, NAMPT, NCKAP1L, NCOA7, NDUFA1, NDUFA11, NDUFA12, NDUFA13, NDUFA6, NDUFA7, NDUFAB1, NDUFAF3, NDUFB10, NDUFB11, NDUFB2, NDUFB4, NDUFB6, NDUFB7, NDUFB8, NDUFB9, NDUFC1, NDUFC2, NDUFS5, NDUFS8, NDUFV2, NDUFV3, NEDD8, NELFE, NENF, NES, NET1, NFE2L2, NFKBIA, NFKBIZ, NHP2, NME1, NME2, NME3, NME4, NNMT, NOL7, NOP53, NPC2, NPM1, NPM3, NR4A1, NR4A2, NSMCE3, NT5DC2, NTRK2, NUCKS1, NUDT2, NUDT4, NUTF2, OAZ1, OSMR, OST4, OSTC, OTUB1, P4HB, PAK2, PARK7, PARP1, PARVB, PCBP1, PDCD5, PDE2A, PDE3A, PDIA6, PDLIM1, PDLIM2, PDLIM3, PDLIM7, PEBP1, PECAM1, PFDN2, PFDN5, PFN1, PGAM1, PGK1, PHACTR1, PHB1, PHB2, PHLDA1, PHLDA2, PHPT1, PICALM, PIN1, PITPNM1, PKM, PLAC9, PLAUR, PLCL2, PLIN3, PLOD3, PLP2, PLPP3, PLTP, PMEL, PNP, PNPLA2, PNRC1, PODXL2, POLR2E, POLR2F, POLR2L, POMP, POSTN, PPDPF, PPIA, PPIB, PPP1CA, PPP1R10, PPP1R14A, PPP1R15A, PPP2R2D, PPP4C, PRDX1, PRDX2, PRDX3, PRDX4, PRDX5, PRDX6, PRELID1, PRKG1, PRSS23, PSAP, PSMA2, PSMA5, PSMA6, PSMA7, PSMB1, PSMB3, PSMB5, PSMB6, PSMB7, PSMD4, PSMD7, PSMD8, PSME1, PSME2, PTAFR, PTK2, PTMA, PTMS, PTP4A3, PTPRG, PTTG1IP, PUF60, PYCR2, RAB5C, RAB5IF, RABAC1, RABL6, RAC1, RACK1, RAD23A, RAN, RASD1, RASGRP2, RASL11A, RBIS, RBM3, RBM5, RBMS3, RBX1, RCAN2, RDX, RELL1, RER1, RFC1, RFX5, RGS16, RGS19, RGS2, RGS5, RHOA, RHOB, RHOBTB3, RHOC, RHOU, RMDN3, RNASE1, RNASEK, RNF180, RNF213, RNF7, ROMO1, RPL10, RPL10A, RPL11, RPL12, RPL13, RPL13A, RPL14, RPL15, RPL17, RPL18, RPL18A, RPL19, RPL21, RPL22, RPL22L1, RPL23, RPL23A, RPL24, RPL26, RPL27, RPL27A, RPL28, RPL29, RPL3, RPL30, RPL31, RPL32, RPL34, RPL35, RPL35A, RPL36, RPL36A, RPL36AL, RPL37, RPL37A, RPL38, RPL39, RPL41, RPL5, RPL6, RPL7, RPL7A, RPL8, RPL9, RPLP0, RPLP1, RPLP2, RPN2, RPS11, RPS12, RPS13, RPS14, RPS15, RPS15A, RPS16, RPS17, RPS18, RPS19, RPS2, RPS20, RPS21, RPS23, RPS24, RPS25, RPS26, RPS27, RPS27A, RPS27L, RPS28, RPS29, RPS3, RPS3A, RPS4X, RPS4Y1, RPS5, RPS6, RPS7, RPS8, RPS9, RPSA, RRBP1, RSL24D1, RTL8A, RTL8C, RWDD1, S100A1, S100A10, S100A11, S100A13, S100A4, S100A6, S100B, SAP18, SAT1, SCAMP2, SCAMP3, SDCBP, SDS, SEC11A, SEC61B, SEC61G, SELENOH, SELENOK, SELENOM, SELENOS, SELENOW, SEM1, SERF2, SERGEF, SERPINA1, SERPINE2, SERPINF1, SERPING1, SERPINI1, SERTAD1, SETD1B, SF3B4, SF3B5, SF3B6, SFPQ, SGPP1, SH3BGRL, SH3BGRL3, SHTN1, SIVA1, SKP1, SLC25A3, SLC25A36, SLC25A5, SLC25A6, SLC2A3, SLC35B2, SLC39A1, SLC3A2, SLC41A3, SLC4A1AP, SLC6A6, SLC7A2, SLIT3, SMARCA5, SMDT1, SMOC2, SNRPB, SNRPC, SNRPD2, SNRPE, SNRPG, SNU13, SOCS3, SOD1, SOD2, SOD3, SOX5, SPARC, SPARCL1, SPCS1, SRGAP2, SRGN, SRM, SRP14, SRPX, SSBP1, SSR2, SSR4, ST3GAL4, STAT3, STIMATE, STMN1, STOM, STX2, SUMO2, SYNE1, SYNE2, SYNGR2, SYNPO2, TACC1, TAGLN, TAGLN2, TALDO1, TBCB, TCEAL4, TCF25, TCF4, TCIM, TECR, TFAP2A, TGFB1, THBS1, THY1, TIMM13, TIMP1, TIMP2, TINAGL1, TMA7, TMED10, TMED3, TMED9, TMEM147, TMEM14B, TMEM14C, TMEM160, TMEM179B, TMEM183A, TMEM186, TMEM208, TMEM219, TMEM230, TMEM258, TMEM50A, TMEM59, TMSB10, TMSB4X, TNC, TNFAIP3, TNFRSF12A, TNFSF10, TNFSF13, TOMM20, TOMM6, TOMM7, TOX2, TPI1, TPM2, TPM3, TPT1, TRAPPC1, TRIR, TRMT112, TSC22D3, TSLIG3A, TSPO, TUBB, TUBB2A, TUFM, TXN, TXNDC17, TXNIP, TYR, TYROBP, UACA, UBA5, UBA52, UBALD1, UBB, UBC, UBE2B, UBE2D2, UBE2I, UBL5, UBQLN4, UBTD2, UFC1, UQCR10, UQCR11, UQCRB, UQCRC1, UQCRH, UQCRQ, URM1, UTRN, UXT, VAMP2, VAMP5, VAMP8, VAT1, VDAC1, VDAC2, VIM, VKORC1, VPS25, VPS28, VWA8, WDR83OS, WDSUB1, WFDC1, WIPF1, YBX3, YIPF3, YWHAB, YWHAH, ZBTB39, ZDHHC12, ZEB2, ZFAND5, ZFHX3, ZFP36, ZFP36L1, ZFP36L2, ZNF185, ZNF331, ZNF428, ZNF525, ZNHIT1
